Source: Rummagene, which extracts columns of genes from supplementary tables. Genes are given as human symbols even where the study used another organism, and not in the table's order.

Genes (1623): DRD5, SPOCK1, FAM135A, MARCHF4, RFTN2, ISG15, FAM81A, RABGAP1L, NEBL, CLDN4, ST6GALNAC1, SLMAP, ERI1, PTPN21, NECAB1, MIB1, MOXD1, HOXC13, TBX21, DAAM2, ROR1, RNF183, ESRRG, P2RY14, VNN1, F5, PI16, DMRT1, PPP1R36, HCAR3, HIPK2, CXCL16, TUBB6, ITLN2, AGR3, CDC6, EFEMP1, JUN, GRB7, ADRA2A, STMN3, MGAT4A, CLIC6, MUC17, PMEPA1, SLC19A3, CD300C, PKD2L1, RSAD2, EPS8L3, SLC27A2, MANSC1, GPRIN2, ADCYAP1, AGTR2, CD34, DMXL1, H1-0, PPP4R4, S100A7, COL15A1, MEF2A, EPN3, NUDT12, ARHGAP15, COL10A1, LRIG3, GBP1, ABHD12, HS3ST1, CFH, LIPG, C1QTNF7, NIBAN1, FBP2, DUSP9, DNAAF4, PLN, CPE, LGALS4, FXYD6, HMGCS2, KRT5, H4C3, ZNF417, CALB1, GRM3, GUCY2C, PDCL2, LTB, DNAJC12, COL3A1, CD80, IGF1, SYNDIG1, ADH7, HDGFL3, ARL6, SLC39A8, MAPK10, TM4SF4, DIO3, C1QTNF3, NKD2, KLK14, CLDN14, CCDC68, EGR1, LRRC4C, VGLL3, ANPEP, ATP1B1, MUCL3, KCNMA1, PLA2G2A, FOXJ1, HTRA3, NEIL2, IHH, MS4A6E, MTSS1, KMT5B, GDPD2, CCL13, AOC3, CX3CL1, CPA3, HEPH, EPHX2, ALPG, RGS17, MS4A6A, EFNA5, SHANK2, ARHGAP29, ANGPTL7, EDIL3, ETNK1, SORBS2, ANO1, CAMP, PYGL, IL10, PBX1, JAM3, TMPRSS11B, CRNN, REG4, ZNF486, ZBED2, SLC26A3, SPINK5, BTNL8, BATF3, ARHGEF28, SELE, LRMDA, SLC16A14, FFAR3, ADH1C, ITLN1, PPL, UGGT2, DMKN, PDZRN4, GSDMB, TMEM35A, CAND2, MCHR2, RGN, REEP1, CCN6, GDPD3, P2RX5, PPARGC1A, EGFR, SPOCK2, SRD5A3, SLC35G1, FDFT1, MBNL2, SLC52A3, DACH1, ISL1, NFATC1, USP6NL, KCNE2, ANXA4, CCT3, GLYCTK, BIRC3, HSD11B2, DIPK2B, IAPP, NOSTRIN, JAK1, PIK3CD, H4C4, TCFL5, GNG11, SBSPON, SLC1A1, SMPD3, FBXO16, PGC, JPH2, NNMT, SPARCL1, MYOT, SMAD9, SAMD12, CPNE4, TFPI2, PNMA5, RNF125, NOD2, TBXAS1, STEAP4, GZMK, HGD, NMNAT2, SNAI2, RASSF4, BRWD3, PALLD, OLFM1, LRCH2, GADD45G, IL18RAP, PSORS1C2, SIM2, TC2N, EPHX3, PDGFC, ENTPD3, HRK, CAV1, CSF3R, HSD17B6, CD53, ELF5, TNFSF8, BLNK, SERPINB7, CLIP4, RSBN1L, MUC4, PAQR8, CCR5, IFNG, RNF128, COLEC11, EMCN, DEFA6, SLURP1, SPINK4, CELA1, THBD, SLC4A4, INSL4, CAPNS2, GPR18, S100A4, PTN, BPIFB1, LZTS1, TMEM200A, MIA, KIF26A, AKR1E2, MAGEB2, TNC, NRG2, ABCA13, SLIT3, BST1, PROS1, TCP11L2, STK33, RAB17, FHL1, NOXO1, PLCH2, PLGRKT, NR1H4, CTHRC1, NRXN2, TIMP4, MTMR9, ZNF594, STK17B, ADGRA2, ALPI, CD86, INHBA, IFNLR1, ATP6V0D2, BAMBI, CALR, MALL, DAPP1, LILRB2, TM4SF20, TMPRSS4, KCNJ16, PLCL1, DIO2, SPART, CREB3L1, APOBEC3A, ERBB2, VSNL1, RHPN2, TRIM34, PTPRO, HTR1D, RSRC1, SELENBP1, FHOD3, UBXN10, ATP7B, WIF1, ZG16, CCL3, SFN, FBXL7, GRK4, PLA2G5, KCNQ1, GPM6A, GCNT2, PEX5L, AREG, FAM20A, CFB, ZNF365, RASGEF1A, NEK2, NCKAP1L, LANCL2, MOGAT1, MAL2, CCL4, NKAIN3, PTPRN2, PROSER2, VCAM1, EPSTI1, MT1H, IDO1, TEX101, PSD3, IL15, COX7A1, HOXC8, C8orf48, KIF12, TIMP3, LDB2, GATA4, SESN3, TRAF3IP3, FA2H, ST6GALNAC5, DKK1, LARP6, PLCXD1, SLC15A1, SCAMP5, RBP4, FGFR3, KLF8, PTPN5, IL18, CD163, FOXE1, LILRB4, IL21R, ANXA1, BEX2, GKN1, FZD1, CGN, UNC5CL, TMEM14A, MEOX2, ARMCX1, CMYA5, MMP1, NR0B2, CYP3A5, SGCA, DIRAS3, KDM5D, CCL11, GIMAP7, PHLDB2, WASF3, CPEB3, DACT2, PPP1R12B, VNN2, GHRL, KHDRBS2, ITGBL1, FDCSP, CIART, TBC1D5, SORBS1, PRKCE, MGP, PIP4P2, LEFTY1, TM4SF5, REG1A, CXCL8, PRRX2, FASLG, UBD, PDGFRB, TSPYL5, FAM13A, MYRF, ZMAT1, KCNJ3, EXO1, FKBP10, SLC41A2, SOHLH1, MAL, PLAAT2, NAP1L2, PLAG1, GABRA5, FLRT3, TNS4, CELF2, HSPA2, CYP2B6, CEP43, PIWIL4, ZCCHC7, MYH4, CTTNBP2, PLPP5, REG1B, BUB1, BEND2, UTY, IL13RA2, USP42, EZH2, RPRD1B, HMGCS1, COL4A1, DPYSL3, FGG, AGPAT4, FOXA1, MST1R, SUSD3, HPDL, CDH3, UQCRB, CPA6, ERAP1, LAMP3, TSPAN2, GAL3ST2, ADORA3, ZNF502, RHCG, SLC6A20, CDH17, CDH11, CYP4F2, PDPN, CYP2A6, DGKG, IL20RA, MAP3K8, OSM, PAGE4, ZNF536, SLC17A9, MAGEC1, MYOM1, PDZRN3, MAK, GNGT1, SELENOP, HORMAD1, ARSJ, SACK1B, PLEK, C7orf33, TLR8, FZD4, RAB39B, RERG, SYNE1, FMO1, ITGB1BP1, CXCL3, S100A12, CHMP1B, CLTRN, SYNM, MYLK, PAK5, SPINK7, SPINK13, TGM1, CLDN1, PLAAT3, NOS2, ICOS, ASS1, KLF15, NTN4, CXCL9, FOXA2, SLA2, SDE2, KCNH2, SGK2, LAMA3, FGFBP1, ISLR, CPVL, ZNF420, OLFML3, ASPN, ACSS1, GSDMA, CAV2, PROM2, GCKR, SELL, NACC2, DMBT1, HPGD, AKR1C4, CTSK, LMTK1, ADTRP, NHSL1, B3GNT3, ZNF236, IFNB1, S100Z, CEACAM1, TMOD3, KDR, TSPAN13, CAMKK1, GPR183, CD200R1, SAA2, MYEOV, GJA1, SLC6A14, TPM2, ZNF432, SULT1E1, SPINK1, KLRD1, EREG, TMEM45B, MAGEA11, CXCL14, DDIT4L, NXPH3, NPFFR2, BEX1, ELAPOR2, CYP2J2, FMO3, CMTM3, JRKL, CFTR, CHL1, PGBD5, TMEM204, GJB5, RUNX1T1, KLHL13, MMP12, KCNJ2, MAOB, ZNF440, GYPC, SFRP4, DMRT3, PTGES, SYTL2, GMDS, IFIT2, FERMT1, BMP7, GTF2H3, ADAMTS2, HSD17B4, SLC26A7, GPER1, TPT1, KLRB1, KALRN, IL33, VPS13D, FBXO41, YEATS4, RDM1, MMP13, CCDC191, CASK, PCDHB5, ALOX5, PIEZO2, SCAND3, LMTK3, FMOD, FGL2, CYP4F12, FAM107B, CFHR1, TBC1D32, IL1B, CD180, ZDHHC2, ARMC3, LIPC, NID2, SCEL, PTPN20, IGFBP2, THAP2, TENT5C, MRGPRF, CD300A, SDC2, VTCN1, ANXA10, CAPN6, KIF3A, COX7B2, PNMA2, DNM3, TBX18, HMMR, DDX25, KCNMB4, PKIB, PNLIPRP2, NOVA1, CAPN14, KIAA1549L, CLIC4, SCML1, XDH, PLAT, PLA2G7, RGS22, CRISPLD1, UBFD1, MYO5C, RASSF6, CLIC5, FCGBP, S100P, COL5A3, AKR1C1, RAB40B, PTGER2, PF4V1, KCNA1, KCTD3, KIF21A, NTSR1, DGAT2, RNF112, GPR143, KLHL25, SCN4B, LUM, MYRIP, ANKIB1, FBXO32, SH3BGRL2, SOCS6, TMPRSS3, ZNF165, SMAD6, CABYR, NEURL3, AGR2, NLRC4, HEYL, ACOX2, PTPN3, NWD2, ENTREP1, MED28, MYCN, UGT1A6, HHAT, ZNF573, KLK7, DSG3, KLK12, CHRDL2, GBP4, ACKR3, TANC2, AHNAK2, NLRP2, TASL, NAT2, MT1X, SLN, OAS2, FBN1, QKI, NR4A1, STEAP2, DAZL, CYP51A1, APBB1IP, HOXA9, SYNPO2L, NEDD4L, DSC2, LTF, ABTB2, PGAP1, HNF1B, DNAJC3, RECK, TSPAN15, ZNF423, GOPC, OLFM4, DEFA5, FCGR2A, NDN, CD302, CYBRD1, NFIA, ID4, MMP10, DNAI7, SLC24A3, OSR2, MANEA, IL10RA, B4GALT5, MSX2, RFTN1, LRRC19, NXPH2, RNASE4, HTR2B, BIRC7, CPNE8, SOD2, BBOX1, IGF2R, PACSIN1, CHGA, ZFP42, LTBP1, TNFRSF11A, ODAM, DCX, CFL2, CMTM8, TRIO, LRP12, TRPM1, SLC37A1, HOXA13, LHCGR, MAP7, LONRF3, CHST13, ANK2, TP63, F13A1, ACMSD, TRAT1, WT1, FYB1, ZC3H12A, KCNK5, FZD5, GZMB, PHLDA3, SPRR3, FCRL2, INHBB, ITPR1, SCGB3A1, NLRP5, RB1CC1, PTH2R, STXBP6, FBLN2, NR6A1, LOXL4, MYOC, RGS2, LYZ, LDOC1, LY6D, PALMD, FGD6, ZNF185, CHRM4, BEND6, WDR97, THBS4, VCX, MS4A8, ARHGEF4, IRAK3, TPSG1, TMC4, FSTL1, GPC3, MMP21, PDGFRA, GPR87, CLEC2B, RND1, CA3, LCN2, SPON1, DEFB1, CSAG1, LAMA2, SHROOM3, CYP24A1, CYTIP, SNX9, OSBPL7, RASGRP2, LRRN1, SPEG, TMEM47, MAB21L3, NET1, RBM11, SEMA3G, PSCA, IL12A, SESN1, ADORA2B, MAP4K5, TRPM6, EDN3, ITFG1, ROBO2, GSTT1, FOXF1, TFF3, C1orf21, TSPAN8, MAP4K3, FAM3D, GREM1, HNF4A, EPHA3, MUC3B, FABP1, MAGEC2, AADAC, KCNK1, CLU, CRISPLD2, PSPH, HOXB6, FAM110B, NPTXR, HLA-DPA1, IGFL2, KISS1, TENT5B, PIGR, GRP, CXCL1, COL6A3, HAS3, PLCL2, GULP1, AIF1, GBP3, TSPAN1, RBP7, TCEAL7, TNS2, OSR1, CD48, PHACTR3, BEX5, CH25H, FCMR, FOLR1, FIP1L1, ADAMDEC1, CDA, IL1RN, IGFBP6, MAGEA1, DUSP1, LIPF, NDRG4, PKP1, CLCA2, ORM1, RPGRIP1, MSRA, CHGB, ACTA2, NLRP7, MYB, VSTM4, AGBL4, AKAP9, SOWAHA, MYT1L, ARL3, JCHAIN, PPP1R3B, UGT2B7, ROBO4, PRKD1, PLAC8, KRAS, IL4, G0S2, SPRR2G, TPD52L1, CDX1, RNF32, LRFN5, ELAVL4, BRDT, ZDHHC11, KANK1, RPL15, WFDC1, LYVE1, PCP4, RAB28, FAP, RNF138, EDN2, ANKRD35, POMC, HOXC10, SLC22A23, GJB1, EGR2, RASGRP1, SCHIP1, EMP1, GDF15, BOD1L1, PCK1, DPP4, IL18R1, SLITRK4, MDH2, DDO, VAV3, TDRD5, BICD1, PENK, HESX1, SLC35C1, CSTA, PSMB9, DCUN1D1, POPDC3, SGIP1, BNIPL, AKAP13, CYTH3, TCEAL1, GATA6, SCGN, RASD1, GPC6, SLC1A3, MAMDC2, BMPR1B, TRPC1, MAFB, CYSTM1, SLC22A2, CTSV, NR1I2, RNF182, ATP4A, PCSK9, CXCL5, PTPRR, TPD52, C3orf52, UGT2B15, ACACB, MAGEA8, FAT4, RPS4Y1, C3AR1, PCDH9, DCN, COL8A1, CCND2, CCK, CYP2C18, MMP7, ZCCHC24, CSF2, S100A8, VEGFA, HNF1A, SAMD9L, PNLDC1, COL8A2, LRP4, SLC3A1, NTF3, RECQL5, ZHX2, CCL20, COL1A1, CLDN3, MEGF10, BCL2L15, KIF15, NEU4, MAP3K20, TECRL, RTEL1, TF, ZNF10, FCRL1, F2, GALC, RPLP1, CEACAM5, TMED6, AKR1C3, COLEC12, AGT, DSCC1, MAGEB10, TMEM71, NOTUM, ESCO2, HOXD11, KRT13, PBLD, IGFBP7, TRIM50, KRT19, IL17D, CNTNAP2, MRC2, MDM4, MAP2K1, STX7, PRSS35, CCL8, CCN2, ADAM28, BMX, RAB7B, RBP5, VIL1, STAG1, SLC46A2, MXD1, GOLM1, EIF5A2, CDCA5, COL7A1, TWIST1, CEP44, WDFY4, CDK14, ZMYM5, TFIP11, GIMAP4, KMO, SERPINB5, C9orf72, POF1B, BNC1, LRRC31, CKMT2, KRTCAP3, PLEKHS1, SFTA2, VIM, PLXDC1, GABRP, REV1, NFATC2, SSBP2, LHFPL6, TUBAL3, SCRG1, CEACAM6, ANKRD6, PWWP3B, CHI3L1, CCN1, SLCO1B3, CRCT1, ACTG2, MFAP4, CASP5, KHDC1, HBEGF, LGR6, CLDN23, SNCAIP, NRXN3, DCBLD2, PLEKHA5, PLEK2, CFAP45, SLC35A3, PROK2, SOD3, FGF18, CCDC190, VIT, GSTA2, CYP2A7, MXRA8, USP36, FABP2, BCAS1, KCNS3, PPP2R2B, ZMYND12, GATM, ABCC3, ZNF114, BGN, GTF2A1, DOCK9, MLPH, MRPL57, TUSC3, PIWIL1, PI3, NRP2, LPAR3, DEFA3, TTLL11, HLA-DMB, EDNRA, GPM6B, S100A2, KRT16, RNF157, USH1C, CTLA4, ANO4, RBCK1, SLC9A2, ITGB1, ANKS1B, EIF1AY, DAO, FKBP1B, PCSK1, RBIS, CFAP70, RSPH1, VIPR2, RHOU, ALDH1A3, ZC3H12D, IFIT1, SLAMF7, PTHLH, CA2, PTCHD1, SCTR, FAM241B, FSIP1, OGN, ADGRF1, CPZ, DSG1, MESP1, TSLP, EPHB3, GPRC5B, CXCL2, SEMG1, CGNL1, MSR1, PPP1R1B, ZNRF3, ZNF415, ITM2A, TLR2, RCAN2, GALNTL5, DYRK2, SFRP5, CRYAB, LRRN3, SYNPR, ALG10, TRPV6, SPP1, EPDR1, EYA2, SMOC1, P3H2, BEX3, ADAMTS5, AIM2, PRSS16, UBE2M, MED27, APCDD1, CLEC10A, CATSPERB, MMP3, TFF2, APOA1, LIMS2, KCNMB1, NAPG, NOX1, ZNF334, CNGA1, DYRK1A, WDR72, CCNE1, IL1A, ELF3, PCLO, BPI, TPPP3, MT1G, MFAP2, HSD17B11, ABCA10, GPR160, PODN, IGSF6, DLL1, DMD, RPL8, STYK1, ABI3BP, FGF7, NLGN4Y, SLK, KRT17, PRKCH, NPDC1, NR4A2, PEX1, NXN, SERPINI2, CAPN9, CFD, KRT23, SOX7, RPL35, MUC21, TRIM31, MBOAT2, PGA5, WNT2, TGFA, CFAP43, HELB, APOA4, KLHL41, TGM5, ADAM12, CD55, NR2F1, CAPN3, EDN1, GAP43, ZNF559, TMEM40, HAS1, PCDHA11, MUC16, MRC1, SAGE1, TRPV3, PTGIS, VSIG4, LPCAT2, OBI1, NUF2, DEPDC1B, ACVR1C, HLA-G, SULT1C2, SGCD, SLC18A1, ALDOB, ADH1B, FCER1A, SLC45A3, KBTBD11, CRYBG2, FOS, LYPD5, SLC7A9, CES2, PIK3C2G, DYNC1I1, PRDM6, LINGO1, DNALI1, SCG3, MAEL, CBFA2T3, TMEM97, FGD4, RNF24, NKX2-1, STK31, MUC13, HS6ST2, MOB3B, ALOX15, SLC26A9, SCCPDH, DDX42, FNDC1, RIMKLA, SYT13, ZEB2, DSC3, BIK, IRX4, SULT2A1, TMC5, GSTM3, KIF18A, C1orf54, TDRD12, RSPO3, SCIN, TLCD4, DYNLT5, ECHDC3, SI, TMEM74B, ATP1A2, HSD17B2, N4BP2, RGS5, IGDCC4, ITGB8, SCNN1B, SLC16A9, KRT20, ISG20, THBS1, FBP1, TFF1, GLIPR2, NBEAL1, SULT1B1, COL21A1, FAXC, PRAME, AKR7A3, MUC2, POSTN, POT1, EXPH5, GNAI1, GCNT1, GIMAP6, HIBCH, SORCS2, IDI2, TCF21, PLA2R1, ADGRV1, SERPINB3, CXCR6, COL4A4, MOB1A, HHLA2, PDLIM3, DSP, NEXN, COL1A2, RBFOX1, LIPH, N4BP2L2, ADGRL4, GAL, SH3BGR, MARK1, AMIGO2, LIN7C, BATF, TCEAL2, SUGCT, KLHDC1, RGMA, DDC, RGS18, PTGFR, DENND1A, CALB2, TMEM171, COL4A6, CAPZB, LIFR, PLS1, CCL18, SOSTDC1, MLF1, RAI2, ZNF350, PLPP2, MTBP, CCN4, ART5, SLC16A8, NMU, WARS1, CORIN, MSLN, IFIH1, DCDC2, FAM3B, CLRN3, LGI2, UNG, FBXO27, STX11, DEPTOR, GATAD1, TFCP2L1, APOC1, ADCY5, ATP10B, BCL2, CYP1B1, FGFR2, MRAP2, PHLDA2, MAGEA4, OCA2, COLGALT2, CLCA4, SCG5, SERPINB1, C1R, DDX43, PF4, FKBP5, CCL14, THEMIS2, DDX3Y, CCL2, MS4A14, PLXNA2, SERTAD4, ZNF521, MMP16, XRCC5, SOX11, TMPRSS5, GJB4, ROR2, PAX4, IL6, SLC1A7, EXT1, TMPRSS11D, CCL21, CD47, ABCA8, ABCA6, PTPN2, IMMP2L, TRIM7, ADGRG7, SLC25A51, RAB27B, LAT2, MKX, VIP, TNNC2, EPCAM, FRMD6, KREMEN2, AFF3, LRRC49, PARM1, DAAM1, KLF12, IP6K3, SLC25A31, MSMB, FGFR4, KRT15, SERPINB2, MYOM2, GLS, KCNN4, KCND2, GIMAP1, NEDD9, CLDN11, ECRG4, KIAA0513, ABCA12, TREM2, GBP5, HOXA11, KRT24, CCDC15, KYNU, SMOC2, PDGFRL, FNDC5, HCK, AFAP1, ZNF234, RPRM, PLA2G10, NBEA, PLA2G4A, KCNE3, ANTXR1, HSPB2, RAMP1, PLAC1, NCF2, SRPX2, ANXA13, LILRB3, ANGPTL4, EFS, RPL39L, ERN1, UGT2A3, PSORS1C1, GPRC5A, CD24, CTCFL, MAGEB1, SLC40A1, LRG1, KIF24, RRAD, MTCH2, CLEC4A, CA9, MPDZ, COXFA4L3, ARHGEF25, ATP8A2, FAR1, GALNT7, CCN5, AKAP12, PCSK5, NCOA2, GGH, TAGLN, C4BPA, JAG1, TGM3, ZBTB8A, SLC44A3, PROCR, DCHS2, FKBP1A, ARL14, CXCR3, GLYATL1, FGB, PMAIP1, DUSP4, FOXQ1, ZC4H2, FBXO40, ARHGAP26, REPS2, ASB17, MEP1A, VASN, CST7, ERICH5, NPTX2, SYCP3, NEXMIF, TNP1, HES6, VPREB3, TNFSF11, PANK3, PACC1, SH3TC2, POU2AF1, ANG, LEFTY2
Column: pone.0063780.s005.xls-S1-Unnamed_1; pone.0063780.s005.xls-S2-Unnamed_4; pone.0063780.s005.xls-S3-Unnamed_4; pone.0063780.s005.xls-S4-Unnamed_4; pone.0063780.s005.xls-S5-Unnamed_4
Caption: regulating genes (Figure 2A and Table S2 in File S2, and Sheet S1 in **Results S1**)  Complete results lists from the single dataset analysis and the multiple dataset analysis. (XLS)  Click here for additional data file

Genes (1404): JAK1, ATP6V0D1, NME4, PPIC, MYCBP2, CYP2J2, WNT2, MX2, ERF, KRT5, HOXB5, TUSC3, PKM, IQGAP1, CGA, SFN, ARF1, FBXO7, STK4, IL16, MLH1, PPT1, ATP1B3, B4GALT5, FER, SCARB2, LTBR, SMAD2, VLDLR, SMAD1, SOCS2, SDC4, INPP5E, CD74, ZNF562, NOTCH3, FBXO24, MED6, RHOG, ZNF146, PLAGL2, DHCR24, FCGRT, SLC1A2, IMPDH1, TMEM94, EPS15, CEACAM7, SRI, NEK2, PGF, TOP2B, ELF2, NKIRAS2, SENP2, PKNOX1, MKRN1, INPP4B, RECQL4, LDHA, TNC, ANKRD1, PRKAR2B, TAF12, ERMAP, MAP2K1, CDK6, RPA2, DNAJC12, USP5, PTTG1IP, STXBP1, CCL13, MMP13, FBLN5, ICAM2, VTN, AURKC, BLVRA, MKNK1, UQCRC1, IER3, CYC1, PSMB3, PSMD13, TNKS2, CHI3L1, ZFP37, CD3G, CCND3, NKG7, SLK, HACD1, PTPN14, RBMS3, NFKBIB, PTGS1, PPIB, CDC42BPA, DUSP3, FABP1, GTPBP1, CSF2, HMGN4, BST1, CXCL9, CX3CR1, PKN2, ICAM3, CNTFR, FABP3, BMAL1, SLC20A2, MYO7A, NME3, SMAD7, CD6, TAF1B, PMM1, YY1, ANXA13, BCKDHA, RAB35, CDK3, PPP1R7, EPAS1, RAD23B, TXN2, ID2, BCL2L2, TRIP11, SLC67A1, RBX1, CSF2RB, DUSP14, AP2B1, BAP1, BLM, C8B, MMP9, HDAC4, CTSO, PRF1, AMHR2, ELAVL2, TFAM, BDKRB2, DNASE2, PAX6, TBP, REV3L, NR2C2, PFKM, PDXK, MMP3, PIM1, NPM3, CXCL13, LEPR, ALDH1A1, TGFA, THRB, GGPS1, BACH2, COL11A1, CEP41, CD53, PIK3R2, C1QB, RBM14, PRLR, PCDH7, PPP1R1A, HLA-DPB1, SMNDC1, FLI1, KYNU, IGFBP1, RING1, ERAL1, SOCS6, LTBP1, TYMS, FBP2, CRH, CUL7, SLC28A2, ALDH1A3, GTF2E1, LTBP4, FGF12, MAPKAPK3, PHB1, FADS2, SS18, HYAL1, CCL5, NGFR, WARS1, GFER, FOCAD, DRAP1, COL9A2, LAMC1, SCN3A, YWHAH, TP53I3, CDC34, MEIS1, ADRA1B, VWF, TAX1BP1, HAGH, RAB29, PPP1CC, PLA2G7, ELOA, IFIT2, ANXA4, HDAC1, BIK, SLC19A1, NRDC, OSMR, ADGRE1, TOR1B, CTSC, BCL10, AGPAT2, SUPT3H, IL7, MRPS27, EREG, DAPK3, INHBA, MRPL28, PDCL, PAK1, ZBTB20, PLCE1, TNFAIP6, ACVR1, PDGFB, CHFR, CAV1, AP3M2, DLK1, CDKL2, HOXB6, NCBP1, HCLS1, GDF10, SYNCRIP, HSPB2, JARID2, LCP2, NDST2, FGF2, TP53, DPYD, RGR, CYP2C9, PTPRCAP, GRB2, PLPP1, ARPC5, BCAS1, APC2, PCNA, SMAD4, JUN, TPD52L1, SOD3, FHL3, ATP8A1, EVL, CHGA, SLCO2A1, UBE3B, TUBD1, RSU1, STK17B, RRS1, MSH4, VAV1, GSTM3, SFSWAP, CD36, PPID, PSMD11, PXN, ACTR1A, MAP2K3, TAF4, ACTG2, IL1A, DEK, CLC, HSPB3, ERCC3, CRY1, CYP2E1, TSC1, TAL1, STIM1, DCTN6, CYP27B1, LAPTM4A, FPGS, PRKRIP1, IL11, TACSTD2, UCP2, RBL1, GTF2A2, SLC35B1, CBL, RBM6, ADA, PSMB1, OAS2, RASAL1, TFG, PTH, PEX1, OVOL1, IMPDH2, COL17A1, SOD1, ECT2, MCCC1, DLX4, NEDD4L, CCNF, RRAGA, USP13, VAMP8, GYPA, TACC1, ICAM1, SIX1, CEBPB, ANXA9, LYN, ILF3, EPHB6, CLNS1A, ITPKB, INSM1, CLU, RELB, PPP3R1, SYT1, BARX2, ERBB2, NRG2, TM7SF2, ITGAM, MAP3K11, HOXB13, GPNMB, NDUFS8, SP140, NEDD9, MAP4K2, CDC6, ALDH3B2, MYO9A, CYCS, NDRG1, IQGAP2, APOE, PSMB7, BAIAP2, SST, EHD1, ATP2C1, NDUFB3, PAH, STX8, TAP1, CDKN1B, GOLGA1, EIF4EBP2, CLK3, ALDOB, TOPBP1, TFAP2C, TBL1XR1, VAT1, CYB561, SKP2, EPS8, OGA, FANCG, WNT2B, GUK1, ABLIM1, RAMP1, PSMD14, BFAR, CNTN2, NPC2, CCT4, UCHL3, ACTR3, COL6A2, KDELR1, HMGCL, PAEP, ABCB1, MYO9B, PLAUR, TNFSF4, CXCL3, MAP3K8, CDH1, SRF, HSD17B4, CCR1, PRDM2, VCAM1, MACROH2A1, SCARA3, MICU1, RNPEP, RAB28, TNK1, AOC3, KRT19, MTX2, ITGB3, LMO7, CCND1, CTSH, CDC42, SLC29A2, ITM2B, ARL3, DNAJC3, BIRC5, SLC16A4, ZBTB17, ATF5, SLIT1, IDE, UBA52, DDAH2, NFKB1, LY6E, DAZAP2, ALDOC, PALMD, GRIN1, UPP1, USP20, CD22, MYB, ARHGAP10, EIF2S1, SCG2, ATP2A2, LUZP1, BCAR3, PPIF, CRHBP, DSG2, P3H1, RGS1, KIF11, GCC2, CYBRD1, NTRK3, ENPP2, KCNAB2, CXCL11, FPGT, EPRS1, COX6B1, LAMTOR5, ITGA10, SLC22A11, MAPRE1, CPT1A, CTNNBIP1, RUVBL1, SPARC, NPEPPS, POLR2F, ATP1A2, FGFR3, CSRP2, ARHGAP26, PTPRN2, FOLR2, SPINT2, SESN1, NMT2, PEX12, RAB8B, TIAM1, TRAF2, ELMO1, TOP3A, AKR1C4, SLC26A3, SLC31A2, MARCKS, POLR3D, PLXNB1, SUCLG1, PTPA, CEACAM1, PRDX6, BDKRB1, TNFSF11, ACP5, JAG1, SLC30A4, MDH1, ATP5MC3, DSG1, CCL11, CCND2, LDLR, MAP2K5, SRM, ANGPT1, PLA2G4C, ABCF2, USP10, GFI1, IL18RAP, CNTN6, SDHB, MSH2, IL33R, CXCL5, OPCML, INHA, XRCC4, ALDH3B1, PPP2R1A, MARK3, KLF4, MTCH2, CYP4F8, SERPINA4, YEATS4, BCL3, C7, ABCC2, PIK3R3, MKI67, BAAT, VAMP3, FGFR4, HS3ST1, ZNF235, ADGRB2, PTPRS, ITGA2B, LAPTM5, CYP24A1, HOXD13, ACTN1, BYSL, TNS2, EGR1, HLA-DPA1, ITPR1, RAB26, STAT3, CTNNAL1, SGPL1, CAPZA2, DNAJB5, SERPINA5, CCNT2, BMPR1B, AOAH, ALG6, DNAJC4, FLNB, DPF2, ERCC4, ANXA3, MAP3K5, HLA-DOB, SP4, NFKB2, PIN1, TNFRSF1B, STX6, RXRB, RAP1A, FRMD4A, HERC4, PIK3CG, PTPRG, DFFA, SNCA, BCL9, RUNX1, DICER1, NCOR1, MCM3, DNAJB12, CCNC, DHCR7, PTPN1, NFIB, BAZ2B, ETS2, NDUFV1, PLG, ATP2B4, NKTR, RBP1, TEK, SPOCK2, PRKCH, PICALM, UROD, ERBB4, ITGB8, RAB32, H1-2, SPG7, HLA-E, WFS1, TG, IRF4, HOXD10, SH3GL2, GRK6, CACNA2D2, SGCB, RPL37, NDUFC1, LRPAP1, NAPG, HCK, P4HA1, CUL3, PTPRM, TOB2, TEC, RALBP1, POLE3, IMPA1, CA8, TNF, CYP17A1, CD59, WNT11, ELP1, PRKAB1, ZNF76, AFG3L2, CDH16, GPR3, ZMPSTE24, COL4A1, CDH12, GOLGA4, CYP11B1, NANS, LRP1, ICAM4, MSH6, ATP6V1B2, CRIM1, FAAH, MFN2, MDM4, LDB2, FGG, MAP3K6, CCT2, PAFAH2, CEBPZ, PTGIS, STK10, FOSB, RYK, PLXNA2, EBI3, IL4R, FADD, DAXX, ABCC8, SMO, PLVAP, EGFL7, UROS, PAPPA, LAMB1, IL20RA, EML1, SMARCA4, CD5, KCNQ2, BCL7B, BARD1, FGFR2, CSK, GTF2H1, RFC5, RHAG, CDKN2C, PFKP, BAG1, CHN1, CCT6B, NUCB1, FANCC, USP15, COBLL1, MAP4K5, ITGAX, BCL2A1, SCPEP1, HLA-F, YARS1, MGMT, STK24, PPP3CB, CTNND2, EGF, PRSS16, FRZB, FDX1, PTAFR, ZFYVE16, ZFPL1, PRKG2, MMP10, STOM, LCMT2, CDH5, CAPG, DCTD, ATP2B1, ATP4A, FMNL1, MAN2A1, SELENOP, HOXA4, PPP4R1, MMP8, GCH1, ELOVL1, GHRH, TBX2, PPP1R3C, SPARCL1, CCR9, UCP3, FZD7, ATP6V0A1, AUTS2, SSPN, PIK3C2G, FYB1, FBXO4, CNP, ITGAE, LIG3, PCLAF, PPP2R1B, ARPC1A, HSPA5, SMARCC2, EML4, IGFBP6, XPA, MSH3, NUMB, CBFB, SIAH1, HOXA11, ABCC5, UBE2G2, AK1, PVALB, PSMC6, FN1, GDI2, CDK7, EPHB4, AQP9, CDC7, MTMR4, VEGFC, CYP3A4, PAPSS1, SNX15, ANK3, AKR1D1, CD2, EIPR1, CSF1R, RRAD, LAMC3, CYP51A1, PRPF4, TFDP1, RGL1, ATP6V0B, PNPO, NDUFS1, ACADM, USP3, PTBP3, NFKBIL1, AIP, NDUFAB1, VPS52, ITGA7, CHKA, TPD52, SLC29A3, USP48, PCF11, SLC2A5, PLA2G12A, PRKAA2, ITGAV, STIP1, DNAJB1, PRKAG1, IGFBP3, OSBPL10, CENPB, KHDRBS1, MYO1C, ZYX, IGF1R, UBTF, NARS1, GCLC, LGI1, TRIM14, PROCR, PSMC5, ESPL1, HUS1, MIPEP, STAT1, CDC37, ELOB, IL27RA, GHR, ADAM12, FZD6, CYP11A1, AHCY, SERPINB9, FURIN, PSMB6, SLC35A3, DLC1, MAPKAPK2, ARHGDIB, KRT13, NR4A1, TNFRSF21, TFRC, HSPA2, CUL4A, ETV6, DNALI1, SNAI1, NR0B2, POLR2H, CDH3, TOPORS, SLC2A1, ITGB2, SMAD5, GNAI1, C2, PAWR, CCL18, MAN1A1, IGFBP5, SNCG, GBP2, LUM, CA6, RPS6KA1, IFNGR1, ROCK1, PDGFRA, SMARCC1, MERTK, GAS6, JAK2, CORO2B, TH, RGS3, KPNB1, KIF1B, MAGOH, TCF21, PEX14, ROCK2, OVGP1, CCL23, SLC2A9, GTF2B, PDE6D, DIO3, EBNA1BP2, RUNX3, SELP, HMBS, MDK, ZNF232, KPNA3, COL5A1, EHBP1, HMMR, TESK2, POU2F2, MCAM, REL, MPDZ, CASP3, E2F2, EXT1, PPARA, PKD2L1, DSC2, MLLT3, HDAC3, GPC1, TNFRSF14, USP8, ZNF345, CCL2, CYP1A1, MMP7, CD63, PPP5C, FGF1, CXCL6, RANBP2, SLC3A2, PITPNM1, PBX3, SERPINA1, PTK2, STOML1, TWIST1, SUPV3L1, PLAAT4, SLC2A8, VIM, SIPA1L1, MYLIP, CXCL8, TOB1, DNAJA2, GSK3A, IRAK3, PINK1, MFNG, LIG1, ALDH3A2, ROR1, IK, ITIH3, ARF3, MAP4K4, INHBB, LTB, BCL6, GGH, DMBT1, FUBP1, NCOR2, USP16, HNMT, LITAF, EIF4G3, USP14, IL1RN, IRF1, SNAPC3, APLP2, CCL8, NT5C2, TERF2, INSR, TBK1, RAB8A, NUTF2, SERPINB6, FZD4, KCNMA1, DLG5, LIFR, ATP5MC2, CORO1C, ZNF408, ETV1, ATF1, PKP1, NFRKB, CA9, SIPA1, PRDM4, DAP, ADD3, PITX1, RIPK2, RPA3, GLRX, GAL, ENTR1, CPM, ITPK1, BLNK, CUL1, PTGES, ZMYND11, IL17B, CTDSPL, OLIG2, MAST2, TSFM, CRADD, GRB7, PIK3C2B, GTF3C2, PSMC3, HRK, RABIF, CAV2, NNMT, CLDN1, ICAM5, ARPC2, ENO2, IL13, CDH18, CSNK2B, PDLIM3, HSD17B3, CREBL2, PLA2G1B, RAB31, C8A, RABGGTB, B2M, CYP1B1, FBP1, CCNT1, CTNNB1, RPN1, PPARGC1A, VTI1B, EVPL, IGF2R, MRPS2, PTPRH, CDH10, PCYOX1, NTF3, CCN2, NPEPL1, TGFBR3, HOXB3, TCF4, PTPN11, DUT, GLS, PMPCA, MINPP1, ECE1, SART1, XPC, XPO7, SPIB, ENTPD3, PLCG2, MAP7, IL36G, TNFAIP3, RPS16, ERCC2, GFUS, FAH, PGR, PPP2R5A, WEE1, DHRS3, RPAP1, IFNAR1, SUPT6H, NCBP2, NDUFB8, STAM, RPS6KB2, PSMD8, MRPS30, SNAPC2, CEACAM6, MAP2K4, CAPN1, SUPT5H, EPB41L3, IFNG, AP4M1, PTK6, COMMD3, IL18, DNAJA1, ITGA8, CCNG2, GNRH1, GYS1, NME6, NELFE, SFPQ, ECI1, OAS1, ATP6V1G1, RAPGEF1, NR2F6, CCT6A, CELSR3, TGFBR1, EXOSC10, UBE2D1, TGFB2, TRPV2, PPIH, C1GALT1, FZD1, TNIP1, FES, PUM1, PHOX2B, BMP2, AGO1, CYP27A1, JUNB, ADK, ROR2, FEZ2, FEM1B, SEMA3B, ECHS1, BAG5, APC, RAB38, PPFIA1, TNFSF10, PSTPIP1, SOD2, ID3, SPINK1, PHLDA2, RBP4, POR, MAP3K4, RBM5, NRP1, COL3A1, ELF1, ATP1A3, GPC5, SDCBP, SERPINA3, ALDH3A1, GAD2, MEOX2, TYRO3, KPNA6, SCN1B, CTSV, ITGB7, IFI35, CCN5, RCBTB1, SLC6A16, FGR, DNAJB2, RPL18, DAPK2, SNCAIP, ID4, PIK3C3, PIK3R4, MS4A6A, PPP2R5B, CMAS, VPS35, ATP6V1C1, RCE1, ALPL, TBCD, MBD2, PLK3, PLA2R1, CCL7, ADSL, ANXA7, SLC37A1, ITGBL1, POU4F1, RAB27B, ST14, FBXO11, CAMK4, XRCC5, BLCAP, IL1B, HDHD3, CCN1, TDRD3, FXR2, NUP153, GALE, OPTN, GJA1, FKBP5, ANXA1, ALDH2, NECTIN1, UBN1, ANXA10, CUL5, CCL16, NFKBIE, PLSCR1, DNM1, TFAP2B, COPB2, STAR, ADCY9, RERE, RYR1, ERCC5, VEGFB, PRKAR1A, PTPRJ, C1QA, ABCC10, CCT5, BTG1, CDH6, TERF2IP, IFIT3, PLA2G3, RAP2A, CDK5R1, RND1, SSNA1, DCK, COX7A2, CDKN2A, NFATC3, CEACAM5, MATN1, CHEK1, CHST2, IRX4, MYCBP, PRKCA, NDEL1, RASSF2, ODF2, RHOB, HHEX, TLX1, PTPRF, PLA2G6, YES1, AHR, ADAM10, ANXA5, SRC, SYNE1, KEL, IL19, MAN1A2, SELPLG, PPP3CA, GNG11, BAG3, CREBBP, PRKG1, SRRM2, ABCA1, IGFBP2, PGM1, HOXB7, IFI30, PECAM1, DVL3, TCF7L2, CKLF, NOS3, RRAS, RRBP1, PFKL, PTPRK, IRF2, TANK, HEY1, CLIC4, RHOD, DARS1, EDN1, LIPA, IFIT5, RPS27L, NADSYN1, STX17, MYOZ1, FCN1, BMP5, TUT4, PTPN22, LCP1, PDCD2, PSMA4, TARS1, BBC3, SEMA3C, SPTAN1, MCL1, MRPS22, ANKRD12, LIPC, RASA2, BPGM, PSAP, FNTA, EMP1, EGR2, IRF6, MXD4, CHD1, FDXR, BMP7, CASP5, NPPB, THBS4, OAT, EPHA3, GSTA4, MYCN, CDH19, AKR1B1, ALCAM, RHEB, LTA4H, CLMN, CD226, HDLBP, RREB1, SDHA, EPHB3, BRD3, TCERG1, HSPB8, CDH4, LCK, MGAT2, PRRX2, ITGA5, ITGA6, RB1, STAT2, MST1R, GPAA1, CYP4B1, PLEKHB2, LRP2, PRKAR2A, HAO2, CAPN5, F10, CXCL10, NET1, LGALS3BP, ALG8, DNAI1, ROM1, STK17A, SPOP, WWOX, NUCB2, SLC31A1, IL2RA, COL16A1, C5, SRRM1, TARDBP
Column: pone.0063780.s005.xls-S6-Multiple_Datasets_potential_regulators

Paper: PMC3667814
